Gene lists read by software from the paper's tables and supplementary files (Rummagene). Names were converted to human gene symbols, whatever the organism studied; row order is not kept.

Genes (48): CTNNB1 MSH3 APC CDH1 TCF7L2 NRAS RB1 LAP3 BRAF BRCA2 CDKN1B SMAD4 IGF1R IGF2 TERT EGFR ADAMTS16 KRAS MRM1 ERBB2 PTEN TAOK1 TGFBR2 MKS1 AKT1 TSN SOX9 FGFR1 FBXW7 PIK3CA ERBB3 MET HRAS EGF MAP2K4 SMAD3 BRCA1 SSTR2 ACVR2A CDKN2A ERBB4 MYC ARID1A STK11 MSH6 TP53 POLE VEGFA
Column: mmc1.xlsx-S2_IAD47763_31-Unnamed_2

Genes (47): ERBB4 SOX9 MSH6 MSH3 IGF1R ACVR2A MRM1 NRAS TAOK1 TCF7L2 MET FBXW7 CDKN2A PTEN CTNNB1 SSTR2 TP53 APC POLE EGFR BRAF SMAD4 MAP2K4 MYC TERT RB1 CDH1 HRAS BRCA2 BRCA1 MKS1 SMAD3 ERBB3 VEGFA CDKN1B ERBB2 TGFBR2 PIK3CA KRAS IGF2 LAP3 ADAMTS16 TSN ARID1A EGF FGFR1 AKT1
Column: mmc1.xlsx-S3_variants-Gene_Symbol

Paper: PMC7749371
